Paper: PMC13593128
Gene lists read by software from the paper's tables and supplementary files (Rummagene). Names were converted to human gene symbols, whatever the organism studied; row order is not kept.

Column: medi-105-e50767-s001.xlsx-Sheet1-Symbol
Genes (235): LYN, CES3, ZNF426, FAM222A, GNA14, RNF183, TNNT3, RASGEF1A, TSPAN8, THSD7B, QPCT, LPIN2, CLDN17, TNS4, RAI14, MERTK, RBMS3, CNTN1, INSYN1, CCDC144A, LRRC4, ZBTB16, HAL, ALDH1L2, CD207, DOCK3, ST8SIA6, CD40LG, FBLN2, RRAD, ANO2, GSTM5, EML1, CFAP46, CLIC6, IL33R, CDH16, SYNGR3, LURAP1L, MT2A, SORBS2, CDSN, PPP1R3B, PDK4, IGF2BP2, CD163, FAM186B, XCR1, TNFRSF6B, ICAM1, SEMA3C, KRT75, MT1H, CTNNAL1, GLIPR2, S100A7A, SLC6A1, MAPK15, ZDHHC11, KRT16, GCNT1, ATOH8, HSP90AA1, LYPD2, NOTCH1, KRT10, ZNF208, ANKRD37, MT1G, TGM3, SYT2, PHLDB2, CA2, ZNF555, UPK3B, SCGB1A1, GPRC5A, GSTM1, KPNA7, EDN3, SLC16A3, CCL26, TPPP3, PPP1R15A, VCAM1, S100A7, TMC4, RASL12, FUT7, LIPK, TIFAB, IL12A, C3orf80, CD200R1, CHODL, SOD2, ADA2, FADS6, PSCA, ACOT4, CEP72, SPINK8, DOC2B, VSIG4, STK31, CRIP1, TNF, SOCS3, NELL2, FAM177B, LTBP1, LMTK1, MARCKSL1, HSPB8, CXCL2, LOC441239, FOS, GYPC, DDX43, LIPG, THBS2, SPTBN5, ATP2A1, PLIN5, NRCAM, MT1F, MYRF, HSH2D, CCL20, CAPN6, FAM167A, LRP2BP, GMDS, SPDYE5, MAFF, ATP6V0A4, TNC, RPTN, KCNMA1, TSPAN12, HDC, PANX2, MT1M, MACF1, KLK9, GNE, ACVR1C, SFRP1, TNNT2, PPARGC1A, MDGA1, IL36RN, FAM162B, ZNF883, CDKL2, ANKFN1, USP2, TNFRSF10D, LRG1, SERPINE1, ADGRV1, PER1, FNDC4, GNG4, IFNE, ZNF101, DUSP5, RDH10, HLA-DQB2, DPEP1, ENPP4, SLURP2, PITX2, LYNX1-SLURP2, ATP13A5, TFCP2L1, B3GNT6, B4GALNT2, F3, OSBP2, LOC107985303, LAMB4, CALB2, KRT73, CDHR5, CES1, RAB6B, MYCN, COL7A1, TMEM86A, CCL22, SLC29A3, KRT18, ERP27, ZG16B, CLDN10, TMEM238L, SRRM4, UBD, SDK2, CREG2, GABRQ, RHOF, SAMD5, CD177, CDH26, MT1E, LGSN, AOC1, TMEM176A, KRT8, FKBP5, TPSD1, CD83, LOC105372704, SOCS2, ERAP2, CXCL1, FAM174B, EEF1A2, MB, NLRP7, NLRP2, GPX3, HLA-DRB5, PDE9A, HTR3B, SPRR2F, LTB, TRPM6, OTX1, SLC26A9, ETNK2, SLC9A3, DCANP1

Column: medi-105-e50767-s003.xlsx-Sheet1-geneID
Genes (11): UBD, ALDH1L2, NLRP2, ADGRV1, RAB6B, RBMS3, EDN3, HSPB8, LIPG, NRCAM, CD207
